Source: Rummagene, which extracts columns of genes from supplementary tables. Genes are given as human symbols even where the study used another organism, and not in the table's order.

Genes (18): IL10, ICAM1, IL1B, PCNA, IL18, BIRC5, TCEAL1, TLR2, IL6, CCND1, TLR4, CXCR4, TNFRSF11B, CASP8, FASLG, CASP3, FAS, IL1A
Column: 1471-2172-11-14.nxml--Name
Caption: were examined by microarray. All microarray data was deposited in Array express (accession number E-MEXP-**2**)  Microarray analysis of DC exposed to LPS 1 μg/ml or paclitaxel 100 μM for 2 hoursIL6IL1BIL10IL18IL1ATGFβCXCl12CCND1p21ASKPCNAAPI4FASCASP8TNFRSF11BCASP3TNFαFASLGICAM1TLR2TLR4CXCR4

Paper: PMC2850888
